Gene lists read by software from the paper's tables and supplementary files (Rummagene). Names were converted to human gene symbols, whatever the organism studied; row order is not kept.

Genes (209): SMC6, AP3M1, ARHGDIG, ZRANB3, CEP128, LASP1, B3GLCT, TNPO1, TACC3, TMC8, NUDT19, CHRM2, NSMF, EIF3B, RAD23A, RNF123, PGAP3, FNBP4, SUGP1, GLUL, SLC52A2, NET1, FAM234A, MAPK14, RASAL3, CFC1, CANT1, PTPRF, SLC16A10, LRRC20, UBTF, CACNA2D4, MGLL, TNRC6B, METTL8, SLC12A7, TRIM2, PLXNB3, STRA6, PRODH, BICD2, RAB40B, LONP1, PAPPA2, UNC5A, CLPTM1, GALNT8, PRNP, CYFIP2, COMT, TIMM50, ARHGEF18, ISYNA1, SMOC1, TASOR2, BSG, USP5, ALDH3A1, VAX2, ARHGAP45, BMX, ITGA5, SREBF1, COL15A1, CAPG, TUSC3, TEC, GRAMD1B, HSPA12A, TNPO2, MTA1, GRM1, CHCHD1, ETV6, NFASC, DDX1, NUMBL, PTPRS, C5orf24, PAX6, BCL2L11, ACAD8, ITGAX, NCOR2, AJUBA, ELOVL3, SLC49A3, POLG, HSPA8, WDR74, NEU4, MGAT5B, PNRC1, WDR5, SLC12A4, FBXL19, RXRA, CFC1B, KDM6B, CIAPIN1, DNM2, CACNA1I, COPE, PSMB10, SLC39A7, EXOC6, POLR3E, PCBP2, SH3RF3, ALK, WDFY4, EIF2B3, TNFRSF1A, BTBD10, ADAM8, SF3A1, LYN, RASGRP2, HES6, ARPC1B, HDAC6, INPP4A, CDH4, THAP8, ZNF197, ZCCHC14, SLC43A3, CADM4, ANP32E, TAOK1, TYRO3, NOP14, CCDC47, RFLNB, PHIP, MROH8, SMC4, CA12, GGT7, MCM7, SEPTIN7, WDR37, MYRIP, NCOA2, SQSTM1, B4GALT1, ENKD1, DVL1, KATNB1, ZNF649, GLS2, NAA35, CASTOR2, PHLDB1, MIDN, NECAB2, ATP10A, IL15, KIF21B, TRAPPC9, MYH15, EGFL7, MGAT5, KRCC1, NCKIPSD, DNAAF5, VRK3, PLEKHA7, COPZ2, WDR19, BCL2L13, UBASH3B, PIEZO2, FER, CENPM, EXT2, GRK6, VKORC1L1, FCHO1, LMAN2, ITGB3BP, CAMK2A, GNPAT, HDAC5, BPTF, SORL1, HSPG2, RAI1, CDC73, GPC6, DDI2, MYO1C, ZNF275, TULP4, MEGF8, STAB1, MYBPH, CELSR1, SGTA, GRAMD2B, ACTB, NACC2, MOB2, CASKIN1, C12orf43, ASPSCR1, ZMYND11, TUBGCP6, NBEA
Column: supp_gr.222067.117_Supplemental_Table_S10.xlsx-Sheet1-Within_GENE
Caption: Supplemental Material

Paper: PMC5630040
